Paper: PMC8550638
Gene lists read by software from the paper's tables and supplementary files (Rummagene). Names were converted to human gene symbols, whatever the organism studied; row order is not kept.

Column: 12254_2021_Article_703.nxml--CAR
Caption: This strategy enables the innate immune system to contribute to the antitumor effect (Table **1**)  Published clinical trials in solid tumorsEGFRCEACEACAM5CD133IL13Rα2EGFRvIIIHER-2/neuGPC3L1-CAMGD2FRαMSLNPSMACAIX
Genes (8): CA9, CEACAM5, EGFR, ERBB2, FOLH1, GPC3, MSLN, PROM1
